Paper: PMC10806268 (part 92 of 167)
Source: Rummagene, which extracts columns of genes from supplementary tables. Genes are given as human symbols even where the study used another organism, and not in the table's order.

Column: mmc5.xlsx-h_all_v2022_1_Hs_symbols-Unnamed_290
Genes (673): AAAS, AARS1, ABCA2, ABCG2, ABRAXAS2, ACIN1, ACRBP, ACTL6B, ACVR1, ACVR2B, ADAM20, ADAMTSL2, ADAMTSL4, ADGRE2, ADGRL1, AFM, AGRP, AHI1, AHNAK, AHSG, AJUBA, AKAP8L, AKIRIN1, ALCAM, ANGEL2, ANXA2, AP4E1, APC, APOA1, APOA2, APOE, APPL1, AQP6, ARAP3, ARB2A, ARF1, ARHGAP12, ARHGAP21, ARHGEF4, ARID1A, AS3MT, ASIC1, ASPH, ASS1, ASXL1, ATF4, ATM, ATP10B, ATP13A4, ATP1A3, ATP1B2, ATP2A2, ATP5F1A, ATP5IF1, ATP5MF, ATP5PO, ATP6V0A2, ATP6V0D1, ATP8A2, AURKA, AURKB, BAG6, BATF3, BCL2L1, BDKRB1, BICRA, BIN1, BLM, BMERB1, BMP2, BMP5, BOLA2, BPY2B, BRAF, BRAP, BRD7, BUD23, C1QA, C3, CABP4, CACHD1, CACNA1A, CACNA1C, CADPS2, CALCOCO1, CAMK4, CARTPT, CASP2, CASQ1, CASQ2, CAT, CAV1, CBX7, CCK, CCL13, CD40, CD86, CELF4, CELSR2, CEP83, CHMP4A, CHMP5, CHRNA6, CLASP1, CLCF1, CLDN1, CLIC5, CLRN1, CMKLR2, CNIH2, CNKSR3, COCH, COL28A1, COL5A2, COLQ, COMP, COX16, COX8C, CPT2, CRBN, CTRB1, CUBN, CXCL12, CXCL5, CYFIP1, DAG1, DAGLA, DARS1, DAZAP1, DCP1B, DCTN1, DDAH1, DDX18, DDX39B, DDX6, DEFB121, DIAPH1, DIO2, DIPK2A, DLAT, DLX2, DLX4, DMRT1, DNA2, DNAJB13, DNASE1L3, DPAGT1, DPF3, DPP10, DPYD, DPYSL2, DRAXIN, DROSHA, DUSP21, DVL1, DVL2, DYNC1LI2, DYSF, DZIP1L, ECE1, EDC4, EDN1, EDN2, EDN3, EEF1G, EFEMP2, EFNB1, EFNB3, EGR2, EGR4, EIF2AK3, EIF4G1, ELAC2, ELANE, ELAVL4, ELF1, ELK3, EML3, EML4, EN2, ENPP3, EPHB3, ESR2, EVI2B, EXT1, EZH2, FBXL12, FBXL15, FBXO7, FBXW10, FBXW7, FDX1, FFAR1, FGA, FGF17, FGF7, FGFR2, FGFRL1, FIGN, FLNC, FMR1, FOSL2, FOXC2, FOXF1, FOXRED1, FURIN, FUT4, FUT7, FYCO1, FYN, FZD1, GALNTL6, GATA4, GATAD2B, GATD1, GBA1, GCC2, GCH1, GCSAM, GDF10, GDF5, GDI1, GFPT2, GHRL, GIP, GJC2, GK5, GLP1R, GM2A, GNAT3, GOLGA8K, GOT1, GP5, GPD1, GPR183, GPX1, GREB1L, GREM1, GRIN2A, GRK3, GRM5, GRM6, GSK3A, GSK3B, GTF3C3, H1-1, H2BC10, H3C12, H4C12, HAMP, HAND2, HAP1, HEBP2, HELB, HERC2, HEY1, HIF1A, HLA-DRA, HMGA1, HNF1B, HNRNPA1, HOXA4, HPS3, HSD3B7, HSP90AB1, HSPA1B, HYCC1, ICAM1, IDE, IFIH1, IFNA17, IFNB1, IFNLR1, IFT54, IGF2, IL13, IL33, IL5RA, IL6R, ILK, IMMP1L, INHBA, INO80, INTS12, IQGAP1, IRAK2, IRF1, IRGM, ITGA3, ITGAM, ITIH4, JAK1, KANK1, KAT2B, KCNB2, KCNE2, KCNJ16, KCNJ4, KCNN4, KCNS1, KCTD11, KDM3B, KIRREL1, KITLG, KLC1, KLHL42, KLK3, KLRC1, LACRT, LAMA3, LAMB2, LAMTOR1, LARS1, LCK, LDB1, LDHC, LGALS4, LHFPL4, LIPM, LMF1, LMX1A, LRFN2, LRP2, LRP8, LRRK1, LTBP3, LTN1, MAGEA2B, MAGEL2, MANBA, MAPRE3, MARCO, MBOAT7, MC3R, MCCC1, MEAF6, MEF2C, MELK, MET, MICAL2, MIEF1, MINAR1, MIS12, MMP3, MPP2, MT1A, MT2A, MT3, MTF2, MTHFD1L, MTOR, MYH10, MYH9, MYL11, MYL2, MYOD1, NCAPG2, NCOA3, NCS1, NDUFB7, NDUFC1, NECTIN3, NEUROD1, NFKB1, NFKBIZ, NGFR, NGLY1, NMB, NOCT, NPHP4, NPR1, NR0B2, NR1H2, NR4A3, NR6A1, NRARP, NSG2, NSMCE1, NSUN5, NT5E, NUCKS1, NUDT8, NUP62, OPN1MW, OR10S1, OR1M1, OR2AT4, OR2F1, OR4C3, OR4F6, OR52L1, OR52N5, OR56B2, OR5W2, OR8B3, OXA1L, P2RX4, P2RX7, P4HB, PACSIN1, PAFAH1B1, PAH, PARP10, PAWR, PAX1, PBX2, PCSK1, PDE11A, PDE4D, PDGFA, PDK3, PDP1, PDSS1, PDX1, PEF1, PF4, PFKFB2, PHF10, PIDD1, PIGQ, PIK3CB, PIK3CD, PIK3CG, PIK3R2, PIK3R4, PLA2G1B, PLA2G4A, PLET1, PLSCR1, PLXNA1, POLH, PPARA, PPCS, PPFIA3, PPM1D, PPP1R8, PPP1R9B, PPP3CA, PPP6R1, PRDX2, PRKAA1, PRKAA2, PRKACB, PRKAR2B, PRKCD, PRKCQ, PRKCZ, PRKDC, PRLR, PROS1, PRPS1L1, PRR7, PRRX1, PSEN1, PSMA1, PSMA8, PSMB10, PSMB3, PSMD13, PSMD9, PTEN, PTGDR, PTGIR, PTGS2, PTPN6, PTPRG, PTPRJ, PTPRO, PYCR2, RAB13, RAB1A, RAB33B, RAB39A, RAB3GAP2, RAB4A, RAB5B, RAB7A, RAB8A, RAC2, RALB, RALGAPA1, RARA, RASSF10, RB1, RBBP8, RBM15, RCHY1, REEP3, RELA, RFX4, RHNO1, RIN1, RIPOR2, RNF169, RNFT2, ROBO1, ROCK2, ROR2, RPAIN, RPAP2, RPL23, RPL3L, RPLP1, RPS14, RPS27, RPS4Y2, RPS6KA1, RPS6KA2, RS1, RTCB, RTN4, RTN4RL2, RTP2, RUNX3, RUVBL1, RYR2, S100A10, S100PBP, SACK1H, SAPCD2, SARS1, SCARA3, SCARB2, SCN3B, SCN5A, SELPLG, SEMA5A, SEMA5B, SEPHS1, SEPTIN4, SERPINE2, SERPINE3, SERPING1, SFN, SFRP2, SH3RF2, SHANK2, SHROOM4, SIGLEC9, SIPA1L1, SIRT1, SKIL, SLC19A1, SLC1A2, SLC22A6, SLC23A2, SLC25A38, SLC26A3, SLC2A8, SLC30A4, SLC36A3, SLC3A2, SLC40A1, SLC5A11, SLC7A11, SLC9A8, SLC9C1, SLIT2, SMAD2, SMPD3, SMYD3, SNCA, SOD1, SORBS2, SORT1, SOX11, SOX2, SPACDR, SPAG9, SPDYA, SPRR2F, SPTBN5, SRC, ST3GAL3, ST3GAL4, ST3GAL5, STK11, STK32C, STK38L, SUCNR1, SULT1A4, SUMO1, SVIP, SYNGR1, SYNJ1, SYTL4, SYVN1, TACR2, TACSTD2, TARDBP, TBC1D10B, TBC1D7, TBCE, TBXA2R, TEAD2, TECTA, TERF2, TFIP11, TH, TIAM2, TIGAR, TIGIT, TIMP2, TLNRD1, TLR4, TLR7, TLX2, TMBIM6, TMCO1, TMEM102, TMEM204, TMEM39A, TMEM97, TMIGD3, TNFSF18, TNFSF4, TNFSF8, TNFSF9, TNKS, TP53RK, TPD52, TRIM21, TRIP11, TRIP13, TRMT5, TRPA1, TRPC4, TRRAP, TSC1, TSPO, TTLL6, TUBA1A, TUBB, TUBB8, UACA, UBB, UBE2B, UBE2L6, UBR2, UGT3A2, UHRF1, ULK1, UNC13C, UNC93B1, UNCX, UPK3A, USP37, USP9X, UTP18, UVRAG, VASP, VEGFC, VPS41, VRK2, VSIG1, WDTC1, WFDC13, WIPI1, WNT5A, WNT7A, WNT7B, YWHAE, ZBED1, ZBTB1, ZCCHC4, ZEB1, ZMIZ1, ZNF384, ZNF556, ZNF778, ZNRF2, ZP3, ZXDB

Column: mmc5.xlsx-h_all_v2022_1_Hs_symbols-Unnamed_291
Genes (674): ABCG1, ACE2, ACER2, ACSBG1, ACTBL2, ADAM15, ADAM23, ADGRB1, ADIPOQ, AGRN, AHR, AIP, AK4, AKR1B10, AKR1C3, ALCAM, ALG14, AMACR, AMBP, AMFR, AMPD3, ANAPC5, ANG, ANXA1, ANXA2, AP4B1, APOBEC3H, APP, AQP11, AQP3, AQP7, AQP8, ARAF, ARF3, ARFGAP2, ARHGAP35, ARHGEF5, ARHGEF7, ARID2, ARL2, ARL8B, ASAH2B, ASB12, ASPN, ATG5, ATIC, ATP13A3, ATP1B4, ATP2A3, ATP8B1, ATRX, AVPR1B, B4GALT6, BAD, BANP, BARD1, BARHL2, BATF, BBS10, BCAR3, BCL2L1, BCL2L12, BEST3, BGN, BMAL1, BMI1, BMP2, BMP4, BORCS8, BPY2C, BRCA1, BTK, C1QA, C1QB, C1QBP, C9orf72, CACNA1B, CACNA1C, CACNA1D, CALM1, CAMK2A, CAMSAP3, CAPN14, CAPN3, CASQ2, CAV2, CBFB, CCDC88C, CCL14, CCNA2, CCNG1, CCR2, CCS, CD33, CD3D, CD4, CDC16, CDC42EP4, CDC50B, CDC7, CDK20, CDT1, CEACAM1, CELSR2, CEP85, CHFR, CHMP3, CHRFAM7A, CHRNA10, CHRNA9, CITED1, CLDN1, CLDN22, CLDN9, CLEC5A, CLN8, CNKSR2, CNOT9, COA4, COL15A1, COLEC11, CRACD, CRISPLD2, CRTAM, CRTC2, CSNK1E, CTNNA3, CTRL, CTTN, CYFIP1, CYLD, CYRIB, DAB2, DAZAP1, DDX4, DEFB114, DEFB123, DHCR24, DHX35, DIS3, DKC1, DKK1, DLD, DLG1, DLX3, DMAP1, DMBT1, DMGDH, DMRT1, DMTN, DNAAF4, DNAH5, DNASE2, DOCK4, DPEP1, DPYSL3, DRD1, DRG2, DTYMK, DVL3, DYNLL2, ECM1, EDN2, EDN3, EDNRA, EDNRB, EFNB2, EGFR, EGLN1, EIF4A2, EIF5A, ELAVL1, ELK4, ELOVL7, EME2, ENY2, EPM2A, EPS8L1, ESRP2, ESYT1, ETS2, EYA1, EZH2, EZR, F2, FBXO7, FBXW7, FCGR2A, FER, FFAR3, FGB, FGF23, FGFR4, FGR, FIS1, FMNL3, FOLR3, FOXE1, FOXF2, FOXP3, FOXR1, FSCN3, FUS, FUT5, FXR2, FZD4, FZD5, FZD9, G0S2, GAB1, GABRQ, GAL3ST3, GALR3, GARIN1B, GATA6, GATM, GCC2, GCK, GHSR, GIGYF2, GIPR, GLI1, GMIP, GNA11, GNAI1, GNG10, GORASP2, GP9, GPD1, GPHRA, GPHRB, GPIHBP1, GPLD1, GPX3, GPX4, GRIA1, GRIN2B, GRIP2, GRK2, GRM7, GSK3A, GSK3B, GSPT1, H1-1, H2AC14, H3-4, H3C10, H4C1, H4C11, HAUS2, HCST, HDAC4, HECTD1, HEY2, HLA-DRA, HLA-DRB1, HMGN3, HMOX1, HNF1A, HNRNPA2B1, HOOK1, HOXA2, HOXA6, HP, HSPA2, HSPB1, HTR2A, HTR3D, HTRA2, HYAL3, IDS, IFFO1, IFI27, IFIH1, IFNA21, IFNK, IFT20, IFT57, IGF1, IGF1R, IGF2R, IGFBP2, IHH, IL17A, IL17RB, IL33, IL6, ILRUN, ING1, INHBB, INPP5K, INSIG2, INTS3, IRAK4, IREB2, IRF1, IRF6, ITGA5, ITGB1, ITIH5, ITM2A, KAT2A, KAT2B, KCNE4, KCNH1, KCNH4, KCNIP2, KCNK3, KCNMA1, KCNS2, KDM1A, KIF16B, KIF2A, KIR2DL4, KLRC2, KMO, KPNA1, KRT6C, LAMA2, LAMC2, LAMC3, LAMP3, LARS1, LAX1, LCP2, LEP, LGALS9, LHPP, LOX, LOXL3, LPIN3, LRP5, LRRN4, LRSAM1, LSM14A, LSM5, LSM7, LTF, MAGOHB, MAK, MAN2B1, MAP4K3, MAP4K4, MAPK8IP1, MARCHF4, MAS1, MAVS, MCM8, MDGA1, MDM2, MED29, MESP1, METTL3, MFAP2, MGAT5, MICAL2, MIF, MIS18BP1, MITF, MKS1, MMD, MMP7, MMUT, MRPL33, MRPL46, MS4A3, MSH6, MSN, MSTN, MT1B, MTA3, MTCP1, MTMR6, MTOR, MYL3, MYLK, MYO15A, MYOG, MYRFL, NACC2, NAF1, NANOS1, NAP1L2, NBEAL2, NCDN, NDUFB8, NDUFC2, NECTIN1, NEK1, NEK8, NEUROG1, NFE2L2, NHERF1, NIBAN2, NIPSNAP2, NKX6-1, NLGN3, NLGN4Y, NLRC4, NODAL, NOL3, NPSR1, NPTN, NR1D1, NR1H4, NR3C1, NRCAM, NRG3, NRIP1, NRXN1, NSRP1, NSUN2, NTHL1, NTSR1, NTSR2, NUDT9, NUP214, NUP54, OC90, OLFM2, OR12D2, OR2AG2, OR2B6, OR2M2, OR4F15, OR4S1, OR52N2, OR52N5, OR6T1, OR7G1, OR8A1, OR8H2, OTUD4, OXCT1, P2RX5, P2RX7, PAFAH1B2, PAG1, PAK1, PARP15, PAX5, PBXIP1, PCSK5, PDE4D, PDK2, PDK4, PECR, PF4V1, PGM2L1, PHB1, PHF1, PHLDB2, PICALM, PICK1, PIK3CD, PIK3CG, PIK3R1, PLA2G12B, PLA2G1B, PLA2G2A, PLA2G4F, PLEKHA4, PLEKHG2, PLEKHG5, PLPPR3, PLS1, PLXNA2, PLXNA4, POFUT2, POLDIP3, POLR2I, POM121L2, POMZP3, PPID, PPM1F, PPP1R9B, PPP2R5B, PPP3CA, PPP3R1, PPP5C, PRAG1, PRDM13, PRDX1, PRDX2, PRICKLE4, PRKAA2, PRKCG, PRKCZ, PRMT1, PRNP, PSMD4, PTEN, PTGDS, PTGS2, PTH, PTPN22, PTPN6, PTPRJ, PTPRK, PTPRS, PYCARD, PYDC1, RAB27B, RAB2A, RAB33B, RAB34, RAB4B, RAB5A, RAB9A, RAC1, RACGAP1, RANGAP1, RAP1A, RARG, RBL1, RBM10, RBM15, RC3H1, RCOR1, RDX, RFX2, RHBDD3, RHOA, RHOXF1, RICTOR, RILPL2, RIMS1, RNF133, RNF144B, ROBO4, ROCK1, RP1, RPEL1, RPGRIP1L, RPLP2, RPS10, RPS19, RPS2, RPS21, RPS28, RPS6KA3, RRAD, RUBCNL, SALL2, SCEL, SCN5A, SCN7A, SERPING1, SET, SETX, SF3B3, SFRP4, SFTPD, SFXN1, SH3RF3, SIAH2, SIRT2, SLAMF8, SLC1A6, SLC22A1, SLC23A1, SLC26A3, SLC30A8, SLC36A3, SLC38A1, SLC4A1, SLC4A5, SLC52A1, SLX1B, SMAD3, SMC3, SMPD3, SMURF1, SNX3, SOCS2, SOD2, SORL1, SOSTDC1, SOX18, SOX3, SP1, SPC24, SPHK1, SPINT1, SPRR2G, SPSB2, SPTBN4, SRMS, SRPK2, SSTR4, ST6GALNAC3, ST8SIA1, STK3, SUMO1, SUN2, SVIP, SYK, SYNJ2BP, SYNM, TAC4, TANC1, TBC1D15, TBC1D28, TEAD4, TEK, TERF1, TERT, TFB1M, TFRC, THBS1, THOP1, TIGAR, TIMP3, TIPARP, TLR8, TMED4, TMEM183A, TMEM201, TMEM38A, TMSB4X, TNC, TNFRSF14, TNFSF4, TOR1A, TP53, TRIM13, TRIM41, TRIP13, TRIT1, TRPV4, TSPAN15, TSR2, TTR, TUBA1C, TUBA4B, TUT4, TXNDC12, UBE2D3, UBE2E2, UBE2K, UBR1, UCN, UGT1A1, UGT1A7, USP13, USP25, VAMP3, VAPA, VAV2, VEGFA, VEPH1, VHL, VPS36, VTA1, VTCN1, WDR18, WNK1, WNT1, WNT10B, XBP1, XCL1, XRCC3, YIPF5, YJU2, YTHDF3, YWHAH, ZEB2, ZFPM2, ZNF365, ZNF585A, ZNF614, ZNF675, ZNRF1, ZP3

Column: mmc5.xlsx-h_all_v2022_1_Hs_symbols-Unnamed_292
Genes (668): AAK1, AARS2, ABCA2, ABCB1, ABCB9, ABCC6, ABL1, ACAA1, ACHE, ACSBG2, ACSF2, ACSL3, ACSL6, ACSM2B, ACTBL2, ACTN3, ACTR3, ACVR1, AGTPBP1, AIF1, AKAP5, AKAP6, AMBRA1, AMIGO1, ANAPC13, ANAPC2, ANAPC7, ANGPT1, ANKRD28, ANTXRL, ANXA2, AP1B1, APBB1, APCS, APOA1, APPL1, AQP8, AQP9, AR, ARF4, ARHGAP21, ARHGAP24, ARHGEF10, ARL6IP1, ARNT, ASPH, ATP2B1, ATP2C1, ATP5F1B, ATP5MJ, ATP6V1D, ATP6V1E2, ATRX, ATXN2, AUH, AVP, AXL, B4GALT5, BAG5, BAK1, BAZ1B, BCL2, BCL7C, BECN1, BFSP1, BGLAP, BIRC5, BMAL1, BMP2, BMP3, BMP4, BMP6, BOK, BST1, BTNL8, BUB1, C1QA, C1QC, C2CD3, C3, CABP2, CACNA1C, CACNA1E, CACNA2D4, CACNB2, CADPS, CALM1, CALM2, CAMK1D, CAMK2B, CARD10, CASP14, CASP3, CASP5, CATSPER4, CAV3, CBX4, CCL11, CCL15, CCNB1, CCND1, CCND3, CCT6A, CD274, CD9, CDC14C, CDC16, CDC45, CDKN1C, CDKN2B, CEACAM1, CELA1, CEP290, CFAP65, CHMP1A, CHMP3, CITED1, CLCA4, CLEC4C, CLEC4D, CLIC4, CLTC, CLTRN, CNOT6, COG1, COL25A1, COLQ, COMMD1, COPS3, COQ10B, CORO1C, CPEB4, CPLX3, CTDSP1, CTNNA1, CUL2, CUL3, CX3CL1, CXCL10, DAXX, DBNL, DDX1, DDX60L, DEFA1B, DEFB124, DENND2B, DENND3, DEPDC1, DGKB, DHRS7C, DHX40, DLG1, DLG2, DLG4, DLGAP4, DLST, DLX1, DLX4, DNM2, DNMT1, DPP4, DRD1, DRD2, DSN1, DSP, DYNLT5, DYRK1A, DZIP3, ECE1, ECH1, ECHDC1, ECSIT, ECT2, EDN3, EDNRA, EDNRB, EFEMP2, EGF, EGR3, EIF2S3, EIF4E1B, ELAVL4, ELF2, ENG, EP300, EPHA4, EPHB4, EPN1, EPO, ETV3, EZH2, F2R, F8A1, FAM13B, FAM20A, FAS, FATE1, FBXL3, FBXO5, FCGR2B, FDFT1, FEM1A, FGB, FGF19, FGF2, FGR, FOXC1, FOXG1, FOXO1, FPR3, FSCN2, FTO, FUT6, FZD4, FZD6, GAB1, GABPA, GABRR3, GAS6, GATC, GDF9, GDNF, GJA1, GLB1, GLI2, GNAI1, GNAI2, GNB4, GOLGA6C, GPI, GPR137, GPR156, GPR19, GPR3, GPR35, GPX4, GRIA2, GRIA4, GRIN2C, GRK3, GRM1, GRM8, GSK3A, GSPT2, GSS, GTF2H1, GTF2I, GTPBP1, H2AC21, H2BC11, H2BC3, H3C2, H4C2, H4C3, H4C9, HADHA, HAP1, HAS2, HAUS5, HAVCR1, HCLS1, HDAC9, HEG1, HESX1, HEY1, HIF1A, HK2, HLA-DRB1, HLA-DRB3, HMCN1, HMX3, HNF1B, HNRNPAB, HNRNPH2, HOOK3, HOXB7, HS3ST5, HSFY2, HSP90AA1, HSPD1, HTR2B, HTRA1, HYAL1, IDNK, IER3, IFI16, IFIT1, IFNB1, IFNL1, IFT140, IGBP1, IK, IL1A, IL27RA, IL33, IL34, IL6R, ILDR1, IMPA1, ING2, INO80, INSL3, INSM1, IPO13, IPO4, IRS2, ISG15, ITGAM, ITGB2, ITIH6, ITK, JAK2, JPT2, KASH5, KAT6B, KCNH3, KCNJ2, KCNJ4, KCNMA1, KDM5D, KHDC3L, KIAA0319, KIF11, KITLG, KLHL25, KLRC2, KLRC3, KPNA2, KSR2, LDB2, LDHAL6A, LEP, LGALS1, LGR4, LMAN1, LMOD1, LPCAT1, LRP1, LRRC8A, LRRTM2, LSP1, LSS, MAP1A, MAP3K7, MAP4, MAPK8, MAST3, MCMDC2, MECP2, MED1, MEGF8, MEIOC, MFSD2A, MICAL1, MICAL3, MMP2, MMP8, MMP9, MNS1, MPHOSPH8, MPPE1, MREG, MRPL12, MSI1, MSL1, MSN, MSR1, MSX2, MT1E, MT3, MTBP, MTHFD1L, MTMR14, MTMR3, MTMR7, MUSK, MYADM, MYC, MYD88, MYT1L, NAP1L1, NAPG, NCK2, NCOA1, NCOR1, NDEL1, NDUFA13, NDUFA5, NDUFB9, NDUFS1, NEB, NECTIN1, NEDD4, NEDD4L, NEFL, NEK2, NF1, NFKB1, NIBAN2, NIPBL, NLGN1, NLGN4X, NLRC3, NOCT, NOTCH1, NOX4, NPY, NR0B2, NR1H2, NRARP, NT5E, NTN4, NUCKS1, NUMA1, NUP54, NUP85, NUPR1, OAS2, OPN4, OR10G6, OR12D1, OR1J4, OR2A25, OR4D5, OR4X1, OR52B6, OR52E6, OR52N2, OR6C1, OR7G2, OR8H3, ORMDL3, OSBPL2, P2RX2, P2RX7, P3H2, PAK2, PANX1, PAQR8, PATL2, PBX1, PCSK2, PCSK6, PDE4B, PDK4, PDPK1, PDXP, PEX3, PFKL, PGLS, PHF2, PHF23, PIEZO1, PIK3CA, PIK3CG, PIK3R2, PIK3R5, PIP4K2C, PLA2G15, PLA2G1B, PLA2G5, PLOD3, PLP2, PLS3, PLXNA3, PLXNA4, PLXNB1, PNN, POLDIP2, POT1, POU1F1, POU3F2, PPARD, PPFIA1, PPIL2, PPP3R1, PPT1, PRDX2, PRKACA, PRKCD, PRKCQ, PRKCZ, PRKDC, PRKN, PRPF38B, PRRT1, PRSS1, PRSS2, PSAP, PSMB4, PSME4, PTK2, PTPN2, PTPN3, PTPRH, PTPRK, PTPRM, PYCR3, RAB13, RAB1A, RAB21, RAB3A, RAB5B, RAB6C, RAB7A, RAD9A, RAP1GDS1, RASAL3, RASIP1, RBL2, RBM15, RDX, RHBDD3, RHOBTB2, RHOD, RIN3, RIPK2, RMDN3, RNF11, RNF2, RNF213, RNF214, RNF4, RP2, RPH3AL, RPL13A, RPS2, RPS21, RPS6KB1, RPS7, RYR2, S100A16, SAP30L, SARS1, SCN8A, SCRIB, SELENOS, SEMA4C, SEMA7A, SENP2, SEPTIN2, SEPTIN5, SERINC5, SETMAR, SF1, SFN, SFRP5, SHFL, SIRPG, SIX1, SLC11A2, SLC22A2, SLC22A8, SLC24A3, SLC25A12, SLC25A46, SLC26A2, SLC28A2, SLC2A4, SLC30A1, SLC35A2, SLC38A4, SLC4A1, SLC4A10, SLC4A2, SLC6A1, SLFN14, SMAD4, SNX13, SOCS1, SOS1, SOST, SOX13, SP100, SPDL1, SPHK1, SPP1, SPRR3, SRC, SRGAP2, STK4, STMN1, STXBP1, STXBP6, SYNE1, SYNE2, SYTL4, TAF1, TAS2R41, TBC1D24, TBC1D4, TBX20, TERF2, TERF2IP, TESK1, TFEB, TFRC, TGFB1, THOC2, THOC3, TIMP4, TLE5, TLR4, TMED9, TMEM102, TMEM14B, TMEM250, TNF, TNFRSF4, TNFSF11, TNN, TOP2A, TPR, TPX2, TRIM2, TRIM27, TRIM32, TRIP12, TRMO, TRPM8, TRPV1, TRPV5, TSKU, TSPO, TSR1, TSSK2, TTC21A, TXNDC12, UBE4A, UCN, UFM1, UHRF1, UPB1, USO1, USP17L2, USP36, UTP11, UTRN, VAMP3, VCP, VCX, VIL1, VPS18, VPS29, VSTM5, WDR19, WDR41, WDR83, WFS1, WNT5A, WNT7A, WT1, WWP2, XAB2, XCL1, XPR1, XRCC1, XRCC4, XRCC5, YIF1B, YTHDC1, ZBTB7C, ZDHHC17, ZFP36, ZKSCAN3, ZNF207, ZNF622, ZNF875

Column: mmc5.xlsx-h_all_v2022_1_Hs_symbols-Unnamed_293
Genes (668): AADACL4, AAK1, ABCA2, ABCB4, ABCC6, ABCF1, ABHD17C, ABL2, ACADS, ACSL4, ACTA1, ACTG1, ACTR8, ACVR1B, ADAM32, ADGRF5, ADIPOQ, ADIPOR1, AFAP1, AGTR2, AGXT, AHR, AIF1, AK3, AK8, AKIRIN2, ALDH1L2, ALDOA, AMBRA1, AMTN, ANAPC4, ANGPT1, ANKRD1, ANTXR1, APBB1, AQP11, ARAF, ARC, ARF3, ARHGAP4, ARHGEF15, ARID1A, ARID1B, ARIH1, ARL6, ASAH2, ASAP1, ASTL, ATAD1, ATF7IP, ATG12, ATG14, ATM, ATP13A2, ATP2B1, ATP5F1B, ATP5F1D, ATP6V0D2, ATP6V1H, ATXN1L, ATXN7L3, AURKA, AVP, AXIN1, AXIN2, BACE1, BAP1, BAX, BCL3, BCL7B, BICD1, BIRC2, BLOC1S3, BLOC1S5, BMP4, BMP7, BOD1L1, BTC, BTK, BTRC, C1QB, C1QL1, C2CD3, CA9, CACNA1D, CACNA1F, CACNB4, CACNG5, CALCR, CALM1, CASP1, CASP4, CBL, CCDC61, CCDC88A, CCL19, CCL21, CCL28, CCN3, CCNB1, CCND1, CCNE1, CD14, CD200, CD33, CD38, CD3G, CD40, CD44, CD74, CD99, CDC50A, CDK16, CDK5RAP3, CDKN2AIP, CEACAM1, CELSR2, CENPE, CFC1, CFHR5, CHD8, CHMP4A, CHN1, CHST6, CIRBP, CLCF1, CLEC4G, CNNM2, CNOT6L, CNOT7, CNTN2, CNTNAP2, COG3, COG8, COL27A1, COL6A6, CPEB3, CRCP, CTBP1, CTSB, CUBN, CX3CL1, CXCL11, CXCL12, CYP1B1, CYP4F3, DAGLA, DBI, DBN1, DCHS1, DCP1A, DDX3X, DDX54, DEFB125, DHX16, DHX36, DHX9, DIAPH2, DLG3, DLG4, DLG5, DLX2, DLX5, DMD, DMRTA2, DNMT1, DNMT3A, DOC2B, DPF1, DRD2, DRD3, DROSHA, DVL1, DYNAP, DYNLT2B, DYNLT5, DYRK3, ECHS1, EDA, EDNRB, EEF1A2, EGFR, EGR2, EI24, EIF2AK3, EIF4A3, EIF4E, EIF4EBP3, ELANE, ELAVL1, ELF3, EMD, ENPP1, ENTPD7, EP400, EPHA7, EPHB6, EPPK1, ERBB3, ERO1A, ESX1, ETAA1, ETV5, EZR, F2, F2RL1, F2RL3, FADD, FBXL6, FBXO44, FER1L5, FERMT1, FFAR2, FGF1, FGF10, FGF19, FLCN, FOLR1, FOS, FOXD1, FOXO3, FSTL1, FUT7, FUZ, FXR1, FZD7, FZR1, GABBR2, GAD1, GALC, GATA4, GDF10, GDF9, GDPD3, GFAP, GGA3, GIT1, GJA5, GLI3, GMNN, GMPS, GNAI3, GNG13, GNG4, GOLGA6D, GPCPD1, GPLD1, GPR171, GPSM1, GRIA3, GRIN2D, GRM2, GRN, GSK3A, GSK3B, GTF2B, GTF2H2, GTPBP4, H2AC16, H2BC12, H3C10, H4C15, H4C8, HADH, HAMP, HAS2, HAUS5, HBEGF, HCK, HCRT, HIP1R, HLA-DPA1, HLA-DRB1, HLA-DRB4, HLA-G, HNRNPC, HOMER1, HPRT1, HRAS, HS2ST1, HS6ST2, HSP90AB1, HTR2C, HUS1, IFI6, IFNB1, IFNG, IFRD1, IGF1, IKBKB, IKBKE, IL1B, IL2, IL20RA, IL6ST, IMPA2, INO80, INO80B, INPP5F, INSR, INTS2, INTS7, IQSEC1, ISL1, ITGA2, ITGB3, ITGB7, ITPK1, JAK3, KALRN, KAT5, KAZALD1, KCNJ14, KCNMB1, KCNN2, KCNS3, KCTD10, KEL, KIFC1, KLHDC3, KLRC3, KLRD1, KRAS, KRT73, KRTCAP2, LCMT1, LDB1, LGALS3, LIPE, LMOD1, LRRC32, LRRTM2, LRSAM1, LSM14B, LYN, MACROD2, MAFG, MAGI2, MAK, MAML1, MAP1S, MAPT, MARCHF5, MAVS, MCCC1, MCHR1, MCOLN3, MDH1, MDM2, MEF2A, METTL21C, METTL3, METTL4, MICU3, MIS12, MLC1, MMP14, MMP26, MMP8, MMRN2, MORC4, MSX1, MSX2, MT-ND3, MT1F, MTAP, MTBP, MTIF2, MTMR4, MTX3, MUL1, MYADM, MYC, MYCBP, MYD88, MYL1, MYO3A, MYO9A, MZT2A, NAP1L2, NDFIP1, NDUFB10, NECTIN2, NEDD9, NEFL, NF1, NF2, NFE2L2, NKD2, NKX2-3, NKX3-1, NLGN4Y, NLK, NLRP10, NLRP9, NOG, NOTCH2, NOX3, NOX4, NPTN, NR2F2, NR4A3, NRK, NRXN1, NSD1, NSF, NSMCE4A, NSUN3, NTRK3, NUBPL, NUMB, NUP210, NUP85, NUSAP1, OGG1, OPN3, OR11A1, OR2AT4, OR2M4, OR4F17, OR4K5, OR52E6, OR52E8, OR5T3, OR6C75, OR6Q1, OR7G3, P2RX1, PACSIN1, PAK1, PAK3, PARL, PARN, PAXIP1, PBK, PCGF2, PCSK9, PDE4D, PDE5A, PDPK1, PDS5B, PDX1, PFN1, PHAX, PHB1, PHF13, PICK1, PIK3CA, PIK3CG, PILRB, PINX1, PITX2, PJA2, PJVK, PKIA, PKNOX1, PLA2G2F, PLCG2, PLEKHG1, PLPP1, PLPPR2, PLRG1, PLXNB2, PLXNB3, PODXL, POFUT4, POLG2, POM121C, POU3F2, POU4F1, PPARG, PRAG1, PRDM1, PRELP, PRKAR2A, PRKCA, PRKCD, PRKCZ, PRNP, PRORP, PSMB4, PSMD1, PSMD14, PTEN, PTGS2, PTK6, PTK7, PTPN6, PTPRC, PTPRM, PTPRO, PURA, QRFP, RAB11FIP2, RAB23, RAB38, RAB3B, RAB5C, RAB8A, RAC1, RAG2, RALGPS1, RALGPS2, RARRES2, RASA3, RASGEF1C, RASIP1, RBM28, RELA, RELN, REN, RFNG, RHOU, RICTOR, RILP, RIMBP3, RIMS2, RIPK1, RNF8, ROBO1, ROBO2, RPGR, RPH3AL, RPL14, RPL17, RPS15, RPS27L, RPS3, RPS6KB2, RPS7, RPUSD3, RRAS, RUFY3, RUFY4, RXFP1, SARDH, SARNP, SASH1, SBDS, SCAMP5, SCN1B, SCN9A, SEC11A, SEM1, SEMA4C, SEPTIN4, SERPINE2, SERPING1, SGMS2, SGO1, SGPL1, SH3KBP1, SH3RF1, SH3RF3, SHANK3, SHC4, SHH, SHPRH, SIPA1, SKI, SLC22A14, SLC22A4, SLC25A18, SLC25A23, SLC2A13, SLC30A10, SLC30A2, SLC34A1, SLC4A11, SLC5A1, SLC6A2, SLC7A3, SLC7A8, SLC9A1, SMAD7, SMG1, SMN1, SMPD3, SNAI2, SOAT2, SOCS5, SORCS2, SORCS3, SP100, SPARC, SPEN, SPOPL, SRC, SRD5A1, SRF, ST14, ST6GAL1, STAP1, STAP2, SULT1A3, SYT11, SZT2, TAB3, TAC4, TANC1, TAS2R40, TBC1D10A, TBC1D24, TCF7L2, TDP2, TFIP11, TGFB1, TGFB2, TGFBR2, THBS1, TICRR, TIMELESS, TIMM29, TIPIN, TMEM25, TMOD3, TNF, TOR1A, TP53, TP53BP1, TREM2, TRIM41, TRIM5, TRIM58, TRMT10C, TSPO2, TSSK3, TTC5, TTYH2, TULP3, TUT1, TUT4, TWF1, TYK2, TYROBP, UBA52, UBE2S, UMOD, UMODL1, USP22, UVRAG, VANGL2, VAPA, VASP, VCL, VEGFB, VLDLR, WDR12, WDR83OS, WHRN, WNK1, WNK4, WNT1, WNT10B, WNT3A, WWTR1, XBP1, XCR1, YTHDF3, YWHAG, YY1, ZC3H12A, ZFP36L1, ZNF48, ZNF502, ZNF584, ZNF619, ZNFX1

Column: mmc5.xlsx-h_all_v2022_1_Hs_symbols-Unnamed_294
Genes (660): AAK1, ABAT, ABCA1, ABHD16A, ACRBP, ADA2, ADAM15, ADAMTS12, ADGRA2, ADGRB1, ADGRL1, ADPRS, ADRB2, ADRB3, AGFG1, AGO3, AGTR1, AK8, AKT1, ALDH3A2, ALG3, AMBRA1, ANAPC15, ANGPT4, ANLN, ANO1, ANO7, ANXA2, ANXA3, APLNR, APOA2, APOBEC3F, APOD, APOE, APOL1, APP, AR, ARF4, ARG1, ARHGAP17, ARHGAP22, ARHGAP31, ARHGAP32, ARID1A, ARL2BP, ATF4, ATG5, ATP1B4, ATP2B2, ATP2C1, ATP5F1B, ATP5F1C, ATP5MF, ATP5MGL, ATP6V0D1, ATP6V1C2, ATP7A, ATP8A2, ATR, AZU1, B9D1, BACE1, BACE2, BAK1, BARX1, BAX, BAZ1B, BBS1, BBS2, BCL2, BDH2, BECN1, BEND3, BEST1, BHLHE40, BIN2, BLZF1, BMP2, BMPR1B, BMX, BOP1, BRAF, BRCA1, BRSK1, BTN1A1, C1QL2, C2orf15, CA4, CAB39, CABP1, CACNA1E, CACNA1S, CACNA2D3, CACNG4, CALM3, CAMK2A, CAMK2D, CANX, CARD8, CARMIL1, CASP8, CBLN1, CBS, CCAR2, CCDC66, CCL21, CCL24, CCL3, CCND1, CCNL1, CD38, CD3D, CD40LG, CD74, CDC26, CDK1, CDK12, CDK19, CDKN1A, CEMIP2, CENPK, CEP131, CEP97, CFAP20, CHMP3, CHMP4C, CHMP5, CITED1, CLASP1, CLIP1, COBL, COMMD9, COPS8, CORO1C, CPEB3, CSRP3, CTBP1, CTSD, CXCR4, DACH1, DCN, DCPS, DEFB126, DEFB128, DGAT2, DIPK2A, DLX2, DLX3, DLX6, DMBT1, DMPK, DMTN, DNMT3A, DNMT3B, DOCK11, DPH3, DRC11, DRD3, DRD4, DTYMK, DUOXA2, DUSP22, DYNAP, DYRK1A, EEF2K, EFCAB7, EFNA1, EFNA5, EGR2, EID2, EIF2A, EIF2B1, EIF2B4, EIF2S3B, EIF4G1, ELANE, ELAVL1, ELF4, ELMOD2, ELOB, ELOVL3, EML3, EMX1, EOMES, EPHA1, EPHA10, EPHB2, EPN1, EPN2, ERBB2, ERI1, ETFBKMT, ETV6, EXOC1, EXOC3L2, EXOSC3, F11R, F3, FAM131B, FAM86B2, FANCA, FASLG, FASTKD4, FBXL2, FBXL20, FBXO7, FBXW7, FCGR3A, FGF2, FGFBP1, FGG, FKBP4, FMR1, FN1, FOSB, FOXA2, FOXD4, FOXJ1, FOXM1, FOXO4, FSCN3, FURIN, FUT8, FYN, FYRD1, FZD6, FZD9, GABRB1, GAD2, GALNT11, GARRE1, GAS1, GAS6, GATA3, GCM2, GCNT4, GCSAM, GDF10, GFRA1, GHRH, GIMAP1, GNAI2, GNAQ, GNB1, GNG11, GOLGA8M, GPATCH3, GPR18, GPSM3, GRIA4, GRM3, GSK3B, GTF2A1, GTF2H2, GTF2H3, H2AC8, H3C2, H4C14, H4C2, HAP1, HCLS1, HEY2, HLA-DRB5, HLA-F, HLX, HNRNPD, HOXC10, HRG, HSD17B10, HSPB2, HSPD1, HTRA2, HTT, HYAL1, ICOS, IDE, IFNG, IFNW1, IGF1, IKBKE, IL10RB, IL12RB2, IL1B, IL1RN, IL20RB, IL22RA1, IL23A, IL33, IL36R, IL37, INHBB, INIP, INSIG2, INTS13, IRF6, ITGA1, ITGA3, ITGA8, ITGAV, ITGB1BP1, ITGB4, ITPKA, ITPR1, JMJD6, JUP, KBTBD7, KCNK1, KCNK6, KCNN2, KCNV2, KIF25, KIT, KLF4, KLRD1, KNG1, KPNA1, KYNU, L1CAM, LACRT, LAPTM5, LAT, LATS1, LGALS9, LGR5, LHX1, LIMS2, LMTK2, LONP2, LOX, LOXL4, LPAR1, LRIG1, LZTS2, MAFB, MAG, MAGEB18, MAIP1, MAN2A1, MAP10, MAP3K13, MAPK12, MAPKBP1, MARF1, MARK2, MAS1, MAU2, MBD3, MBOAT7, MBTD1, MC1R, MDH2, ME1, MED1, MED17, MEGF8, MEPCE, MIEF1, MLXIPL, MMP2, MMP9, MNS1, MPC1L, MRPL19, MRPS21, MRTFA, MRTFB, MRTO4, MS4A3, MSX2, MT-ATP6, MT-ND3, MT1G, MTHFD1L, MTNR1B, MTOR, MYD88, MYH9, MYL2, MYLK, MYMK, NAB2, NAP1L3, NCOA6, NCS1, NDUFA13, NDUFC1, NDUFC2, NDUFS2, NDUFV2, NECTIN3, NEK1, NEUROD2, NFE2L2, NHS, NKX6-1, NLGN2, NLRP10, NLRP6, NMI, NMUR2, NOTCH3, NPM1, NPPA, NPTN, NR1D1, NR3C1, NRARP, NSFL1C, NT5E, NTPCR, NUP37, NUPR1, OBSL1, OMP, OR10A2, OR10H3, OR10R2, OR2L2, OR4A5, OR51V1, OR52E4, OR52E8, OR56B4, OR5T1, OR6C76, OR7A10, OR7C1, OR9I1, P2RX7, PAGR1, PAH, PAM, PAPPA2, PARP14, PCID2, PCIF1, PCSK1N, PDHX, PDPK1, PEX19, PFN2, PHLDA1, PIAS1, PIAS2, PIDD1, PIGR, PIH1D1, PINX1, PIP4K2A, PKD1, PKD2, PLCG1, PLPP2, POC1B, POLA1, POPDC2, POT1, POU4F1, POU4F2, PPIP5K1, PPP1CA, PPP1CC, PPP1R12A, PPP1R2C, PRDX1, PREX1, PRG2, PRKCA, PRKD1, PRKD3, PRKG1, PRPF6, PRR5, PRTN3, PSAPL1, PSEN1, PSMA1, PSMB11, PSMB8, PSMD4, PTCH1, PTGER3, PTGES2, PTHLH, PTK2B, PTPN1, PTPRC, PTPRO, PTRH2, PURA, QARS1, RAB27A, RAB34, RAB4A, RAB7A, RAB7B, RAC1, RACGAP1, RANGRF, RAP1A, RASSF9, RB1, RBM23, RBM46, RCOR3, RECQL5, REST, RHNO1, RILP, RILPL2, RIOK2, RNASE1, RNF112, RNF115, RNF168, RNF180, RNF185, RNF213, RNF215, RNF8, ROCK2, RPLP1, RPS15, RPS20, RPS3A, RPS6, RREB1, RSAD2, RTN4R, RUSC1, S100A4, SAMD12, SAMHD1, SAMTOR, SART3, SCAMP1, SCARA5, SCN10A, SCN2B, SCN3B, SEC13, SEC61G, SELENOS, SENP6, SERPINF2, SH3BP1, SHB, SIAH3, SKIC3, SKOR2, SLC22A13, SLC22A14, SLC22A5, SLC25A19, SLC29A3, SLC30A3, SLC34A1, SLC37A4, SLC39A4, SLC39A5, SLC43A1, SLC5A2, SLC5A8, SLC6A3, SLC8A1, SLC8B1, SLC9A4, SLITRK5, SMARCA2, SMARCC1, SMOC1, SMPD1, SMYD3, SNCA, SNX7, SOCS3, SOCS6, SPAG17, SRC, SRD5A2, SRRM4, ST3GAL1, STAB1, STING1, STK3, STK33, STK35, STK40, STX12, STYX, SYK, SYT7, SYTL4, TAS2R46, TBC1D1, TCHH, TFAP2B, TGFB3, TH, THBS3, THY1, TIGAR, TMBIM6, TMED9, TMEM201, TMEM67, TNF, TNFAIP3, TNFRSF10D, TNFRSF1B, TNFSF9, TNNC1, TNS3, TPR, TRAPPC4, TRARG1, TREM2, TRIM5, TRMT5, TRMT61A, TRPM7, TRPV1, TSPAN6, TSSK4, TTLL1, TUBB2B, TUBB3, TWIST1, TYMP, TYROBP, UBE2E1, UBE2Z, UBQLN2, UBR4, ULK1, UNG, USP28, USP53, VAV1, VBP1, VCP, VIP, VPS45, WBP2, WDFY3, WNT1, WNT3A, WNT5A, XK, XRCC3, YWHAQ, ZC3H12A, ZFAND2A, ZFP36, ZFP36L1, ZFP36L2, ZKSCAN3, ZNF436, ZNF703, ZSCAN4

Column: mmc5.xlsx-h_all_v2022_1_Hs_symbols-Unnamed_295
Genes (672): ABCA1, ABCA2, ABCC1, ACADVL, ACTB, ACTN1, ACTR8, ACVRL1, ADAM17, ADAM8, ADNP, AGRP, AGT, AGXT, AHCTF1, AHCY, AHSG, AIF1, AIFM1, AKAP6, ALKAL2, ALOX5, AMIGO1, AMIGO2, ANAPC11, ANK2, ANO6, ANXA3, ANXA8, AP5S1, APOA1, APOA4, APOBEC3A, APOE, AR, ARF4, ARF6, ARG2, ARHGAP28, ARHGAP4, ARHGEF39, ARIH1, ATG12, ATG13, ATL3, ATP2B2, ATP2B3, ATP5F1C, ATP8B4, ATRNL1, AXL, B2M, B4GALNT1, BAAT, BAD, BAZ1B, BBC3, BBS2, BCAS3, BCAT1, BCL2, BEGAIN, BIRC6, BLOC1S2, BMP4, BMP5, BMPR2, BRCA1, BUD13, C1QB, C1QBP, C1QC, C1QL3, CA9, CACNA1C, CACNA1F, CACNA1S, CACNA2D1, CALCR, CALM1, CALM2, CAMK1, CAMP, CAPN14, CAPRIN1, CASP9, CAV1, CBL, CBLC, CCDC40, CCL11, CCL19, CCL23, CCL3, CCN2, CD1D, CD276, CD36, CD3E, CD4, CD81, CD9, CDC16, CDC7, CDK1, CDKL5, CEACAM1, CEMIP, CEP152, CERS2, CFAP221, CFB, CHD7, CHFR, CHID1, CHMP7, CLDN18, CLOCK, CLSTN1, CNR2, CPLANE2, CPSF3, CPTP, CRTC2, CTSE, CUL3, CX3CL1, CYP26B1, CYP3A7, CYP4F12, CYP4F2, CYRIB, CYSLTR1, DAB1, DAND5, DAXX, DAZAP1, DCAF12L2, DCSTAMP, DDX28, DDX47, DEFB130A, DERL3, DHX9, DIS3L, DLGAP3, DLX3, DLX4, DMRT1, DNA2, DNAJA3, DNER, DNM2, DOCK1, DR1, DRD4, DSCC1, DUOX1, DUS1L, DUT, DVL1, DYRK2, EAF2, EBPL, ECHS1, ECT2, EDN1, EFCAB7, EFNA3, EFNB1, EFNB2, EIF2B2, EIF4E1B, EIF5A, ELAVL4, ELOVL5, EMX1, ENDOG, ENPEP, EPB41L4B, EPHA1, EPHA2, EPHA3, EPO, ERBIN, EXOSC10, EYA4, EZR, F11R, F7, FAIM2, FAN1, FANCD2, FBXO45, FCGR3B, FERMT1, FGF3, FGR, FKBP1A, FLT3, FN1, FOSL2, FOXI1, FOXO6, FOXP1, FPR2, FRG1, FRMD4A, FUZ, FZD5, GABRB2, GALK1, GATA4, GATA6, GDPD3, GFI1B, GFM2, GFPT1, GGT1, GH1, GHRHR, GHRL, GIT1, GLP2R, GM2A, GNAS, GNB1, GOSR1, GRB7, GRHL3, GRID1, GRM5, GSN, GSX1, GTF2A2, GTF2H4, GYPC, H2BC15, H2BC7, H2BC8, H3C3, H4C12, H4C5, HADHA, HAMP, HCK, HDAC1, HDAC10, HDAC2, HDAC4, HECTD1, HECTD4, HFE, HLA-E, HMGB1, HMGCR, HNRNPF, HNRNPU, HOXD3, HSD17B7, HSD3B7, HSP90AA1, HSPG2, HTR3C, ID2, IGF1R, IL11RA, IL15RA, IL1B, IL2, IL20RB, IL6, IMMP2L, INCENP, IRAK1, ITGA5, ITGA6, ITGB1, ITIH6, ITPKA, ITPKB, ITPR1, ITPR2, JAK2, KANK4, KCNB1, KCNG4, KCNH4, KCNK13, KCNK4, KCNN4, KCTD6, KDELR2, KDM6B, KIAA1586, KIF9, KIFAP3, KLHL20, KNSTRN, KPNA2, KPNB1, KRT1, KRT20, KRT75, KSR1, KY, LARP1, LIMD1, LIME1, LIMK1, LOX, LOXL1, LPAR1, LPAR2, LPIN3, LRRC26, LRRC43, LRRC8A, LRRC8B, LRRIQ4, LSM14A, LTAP1, LY96, MAD2L1BP, MAGED1, MAP1B, MAP2K4, MAP7D2, MAPK3, MAPK7, MAPK9, MAPKAPK2, MAS1, MBNL1, MBOAT7, MC3R, MCTP2, MCU, ME1, ME2, MEA1, MEAF6, MECOM, MED12, MED27, MEGF9, MIER1, MKKS, MKNK2, MMACHC, MMP10, MMP14, MMP2, MPHOSPH8, MRPL45, MSH2, MT-ATP8, MT1H, MTA3, MTCH2, MTHFD1, MTMR9, MTPAP, MYADM, MYH10, MYH13, MYL3, MYO1A, MYO1D, MYO1G, MYOC, MYOD1, NAP1L4, NBN, NCBP1, NCKAP1L, NDNF, NDUFA13, NDUFC2, NDUFS3, NECAB2, NEDD1, NEDD9, NEK2, NEK8, NETO2, NEURL1B, NF1, NFATC4, NGF, NKX3-2, NLGN1, NLGN2, NLRC4, NLRP1, NLRP14, NLRP2, NODAL, NOS3, NOTCH1, NOVA2, NOX1, NPEPPS, NPNT, NPPB, NR0B1, NR1H2, NRP2, NTNG1, NUAK2, NUMA1, NUP214, OBSL1, OPRK1, OR10G3, OR10H5, OR10Z1, OR2K2, OR52E4, OR52E5, OR56B4, OR5H2, OR6C2, OR6C70, OR7C1, OR8K1, OR9Q1, P2RY12, P4HB, PAN3, PAPSS2, PARN, PARP1, PCBP1, PCBP4, PCDHB1, PCNA, PDE2A, PDE5A, PDE8B, PDZK1, PEX2, PICK1, PID1, PIGM, PIK3C2A, PIK3CA, PISD, PITPNA, PKD2, PKP1, PLA2G10, PLA2G7, PLCG2, PLD2, PLN, PLPP3, PNMA3, POFUT1, POLR3H, POU4F2, POU4F3, PPARG, PPM1F, PPP1CC, PPP1R16B, PPP2CB, PPTC7, PRKAA1, PRKAG2, PRKCA, PRKD1, PRKG1, PRKN, PRKRA, PRRT1, PSMB4, PSMD3, PTGER4, PTH1R, PTPN2, PTPN6, PTPRR, PUM1, PUS10, PXN, PYCARD, QRICH2, RAB17, RAB27B, RAB33A, RAB3GAP1, RAB43, RAB5A, RAB8B, RAB9A, RAP1B, RAP1GAP, RARRES2, RASSF2, RBMX, RDX, RECK, RECQL4, RHOBTB2, RHOH, RIGI, RIPK2, RIPOR2, RNASE2, RNASEH1, RND3, RPL24, RPRD2, RPS3, RPS4X, RPS6KA2, RSAD2, RTKN, S100A2, SARS2, SART1, SCFD1, SCGB1A1, SCN3B, SCN4B, SCNN1A, SDE2, SELENOK, SEM1, SEMA5A, SEMA5B, SEPTIN8, SERPINA9, SETD1B, SGPP1, SH3GL3, SH3KBP1, SHANK3, SHC1, SHH, SHLD2, SHROOM3, SIGLEC15, SIN3A, SLAMF8, SLC12A5, SLC17A8, SLC19A3, SLC25A23, SLC25A4, SLC30A4, SLC35B3, SLC44A1, SLC4A8, SLC5A3, SLC6A15, SLC6A4, SLC8A3, SLC9C1, SLX1A, SMAD3, SMARCA4, SMARCB1, SNCA, SNCG, SNRNP70, SNX9, SOCS5, SORL1, SOX2, SOX8, SPAST, SPECC1L, SPEF1, SPOUT1, SPTBN1, SPTSSA, SRF, SRGAP1, SSBP3, SSR1, ST3GAL2, STAC2, STAP1, STAT1, STC2, STK26, STK4, STON2, STRA6, STX7, STYX, SUN2, SYDE2, SYT13, SYT3, TAF1, TAGLN2, TAS2R39, TBC1D10A, TCF7L1, TCHHL1, TCP11L1, TDRD1, TENT2, TERT, TFAP4, TGFB1, TGFBR1, THBD, THY1, TIMD4, TIPARP, TLR1, TLR9, TMEM14A, TMEM168, TMOD2, TNFAIP3, TNFRSF10C, TNFRSF1B, TNFSF9, TNNT2, TOMM20, TOMM70, TOR1A, TOX, TP53, TRAPPC1, TRERF1, TRIB2, TRIM39, TRIP11, TRPV1, TRPV4, TTK, TTLL11, TTYH2, TUBB8, TWSG1, UBA5, UBA52, UBQLN1, UGT2B28, UNC13A, USP2, USP36, USP47, USP6NL, UVSSA, VAV2, VCAM1, VEGFA, VKORC1L1, VNN1, VPS29, VRK3, VSIR, WFDC1, WNK1, WNT2, WNT3, WNT5A, WNT6, XPO7, ZDHHC22, ZHX3, ZMYM4, ZNF16, ZNF239, ZNF830
